Paper: PMC11771542
Gene lists read by software from the paper's tables and supplementary files (Rummagene). Names were converted to human gene symbols, whatever the organism studied; row order is not kept.

Column: CNCR-131-0-s001.pdf-2-Unnamed_0
Genes (12): APC ARID1A CASP8 FAT1 LRP1B NF1 PIK3CA PIK3R1 POLE PTEN RASA1 SETD2
